Source: Rummagene, which extracts columns of genes from supplementary tables. Genes are given as human symbols even where the study used another organism, and not in the table's order.

Genes (348): DENND2D, CHST7, ITGAE, TXNDC12, PFKFB4, TGFBI, DSG2, CPLX1, OPRD1, ASF1B, PTPRB, MOCS1, CCL19, CD3D, IFT25, SLC25A5, ATF5, SLAMF6, CHTF8, CXCL8, LY86, SPC24, SYT16, BATF, SLC15A3, SOX21, SLC22A3, SLC16A3, FTH1, CHAF1A, PLA2G2D, WWC2, GLTP, SHF, BCL2, LAG3, CRTAM, HMX2, MAP7, APOC1, FAM3B, CCDC116, CCL17, IL12RB1, TCL1A, CCL20, RNF6, MAFK, BDH1, SELL, WAS, LATS2, LCK, EREG, KEAP1, GNG8, ARRB2, SELPLG, HLF, TAF7L, FOXRED2, MFSD2B, MCM5, LIPG, ISG20, ADI1, NDUFB6, SERPINA3, SYCE2, COMMD9, AKNA, CBX7, IGFLR1, PVR, ERG, PDIA4, CHAF1B, GPR143, CORO1A, VGLL3, ASGR2, TLR10, PCDHGB3, ANKRD22, CLECL1, CD8A, AIG1, MPEG1, RFC5, GOT1, CRLS1, ADH1B, RENBP, WNT3A, NAALAD2, SNRNP25, KLRB1, NDUFA1, ANGPTL6, EGLN1, GPR174, APOO, CCDC144A, SIRPG, IL21R, GZMH, GZMM, ZYG11A, DAAM2, FGD3, COX7B, MYO1G, RBM38, CD247, FAM32A, NDUFA6, CD5, IGSF6, FNDC4, DEF6, ARPC1B, MSMO1, EPHB6, SEC61G, KLRK1, CD1C, TLL1, TEX30, GPR171, SLFN13, CST7, TIGD7, ZNF490, CHD4, ECI1, TCP11, TGFA, IL1A, CD6, TSPAN33, HOXA1, TP73, SLC12A3, LDHA, BLOC1S1, CXCR6, OSR2, TREM1, LIF, SLC4A11, SH2D1A, LHX2, IL12A, YKT6, OR2B6, SLAMF1, ERICH6B, UBAC1, CCDC34, P2RY13, GRB10, PKD2L1, DDX49, CHIT1, MS4A6A, PAPPA, CLVS1, RAD9B, PSTPIP1, ICOS, FKBP1C, PTGS2, APOBEC3H, S1PR4, SAMD1, SP9, ARHGAP8, TMEM255B, SLFN12L, CD3E, RNASEH2A, BRME1, PPP1R14A, ZNF683, CD2, RIBC2, FAHD2A, STAP1, M1AP, EBF2, SLC25A33, SLA2, CYTIP, HENMT1, HMCES, NDUFB4, PDF, LRCH1, HLA-DPB1, DDX39A, FCRL3, RIMS4, ARMC7, DMBT1, ZNF541, LAGE3, DNASE2, PLOD2, HSPA5, MYO1B, MTCL3, IER5L, C1orf74, CXCL2, PARL, NDUFA12, CXCR3, GNGT2, ADGRG5, CD7, MAP4K1, BACE2, MSRB3, RAMP3, LST1, NABP2, DLL4, CSK, TNFRSF13C, PCDH10, ZNF281, ANKRD34B, UCP2, SHC1, AGPAT4, ZFP36L2, GCKR, TFRC, C4orf36, NDUFB7, CXCL3, NGRN, CLNK, STAC3, RPA2, TBX21, TSC22D3, PRSS36, EFNA1, MMP3, TNF, CD48, TIMM17B, TMC8, PCBP1, ROR1, MCAM, TFPI, EAF2, P2RY10, GNG5, RBX1, TBC1D10C, NCAPH2, SDS, RNF212, BIN2, SMAP1, PFKP, FOXP3, CENPM, ESM1, LILRA4, MRPL40, DDIT4, PCDHB5, CCL5, MEI1, SMYD2, INSL3, TOMM20L, PGK1, ITGA5, TIPE2, TTC24, CORO7, WDR45, LGALS9, HSD17B10, RHOH, PCDHB12, CD52, UBASH3A, ELMOD1, SCN2A, NAA38, AK4, APOBEC3B, VMA21, PAEP, IL17C, DHCR7, ARRDC5, CD3G, CDKN2D, NMRAL1, ACYP1, HAVCR2, OPN3, AIDA, TIGIT, TARDBP, CXCL1, RGS6, LY9, PEAR1, IKZF3, ITM2A, SMCO4, NUDT3, AKR1A1, FADD, B9D2, ZIC2, APOBEC3G, LIMD2, PTPN7, SNAI3, COMMD4, SLC52A1, L1TD1, APOBEC3F, STAP2, SPP1, KIF22, ZNF101, ARHGEF33, CX3CL1, SIT1, APEX2, COA3, POMZP3, LDHC, MTMR11, PYHIN1, ZBTB32, IL1B, FCRL2
Column: 13027_2026_788_MOESM2_ESM.xlsx-Cervical_cancer_CC-Table_S2_Cervical_cancer_CC_survival-related_genes

Genes (259): DHCR7, ITGAE, FAHD2A, APOBEC3F, STAC3, OPRD1, SYT16, ESM1, IL12RB1, FKBP1C, SLC4A11, IFT25, COMMD4, KIF22, PGK1, LDHA, SPC24, EFNA1, PARL, TIMM17B, CHST7, ZNF541, NDUFA6, EAF2, CBX7, NMRAL1, EGLN1, PSTPIP1, TXNDC12, RBX1, TSPAN33, APOO, PLOD2, SLC25A33, MTMR11, SHF, AIDA, TNF, ARHGEF33, LDHC, PTGS2, PEAR1, RHOH, TIPE2, SYCE2, LST1, RBM38, DMBT1, PLA2G2D, ARRDC5, RNASEH2A, MFSD2B, ITM2A, PCDHGB3, RFC5, C1orf74, LIMD2, AK4, MYO1B, MEI1, GOT1, ANGPTL6, B9D2, CXCL1, SELL, HLF, IL12A, SLC22A3, MSMO1, BRME1, BDH1, HSPA5, NDUFA1, OPN3, TLL1, TCL1A, MAFK, VGLL3, FTH1, SP9, SCN2A, IL21R, L1TD1, ROR1, OSR2, RIBC2, ZNF490, SPP1, GCKR, PKD2L1, AKR1A1, ADH1B, PTPN7, FADD, APEX2, SMYD2, CENPM, HMCES, FCRL3, ATF5, TGFA, ASGR2, SLAMF1, ANKRD22, LHX2, UCP2, NAA38, PFKFB4, MS4A6A, SMAP1, TIGD7, PAEP, LY86, MYO1G, CCDC144A, SERPINA3, CSK, PCBP1, NCAPH2, INSL3, ARPC1B, KEAP1, MTCL3, FAM3B, SLC25A5, APOBEC3H, CLVS1, TP73, LIF, EREG, NDUFB6, MSRB3, IKZF3, MAP7, ASF1B, TFPI, MCM5, CCDC116, P2RY13, MRPL40, PTPRB, WWC2, NAALAD2, CRTAM, PDF, VMA21, OR2B6, CHD4, IER5L, ZYG11A, FGD3, LAGE3, EBF2, SLC16A3, ADI1, WNT3A, TCP11, NUDT3, NDUFB4, ACYP1, HENMT1, SLC12A3, SMCO4, BCL2, DDX39A, TREM1, HSD17B10, PCDHB5, TMEM255B, TARDBP, ADGRG5, PFKP, IGSF6, AGPAT4, MCAM, AIG1, GZMM, DAAM2, M1AP, HMX2, TLR10, SLFN13, RNF6, ARHGAP8, SNAI3, NABP2, DEF6, SEC61G, SHC1, MMP3, SLC15A3, WDR45, ARRB2, SAMD1, DLL4, DNASE2, CORO7, BLOC1S1, NDUFA12, FNDC4, MPEG1, UBAC1, CXCR3, ELMOD1, EPHB6, TBX21, AKNA, PAPPA, CPLX1, ZFP36L2, CHAF1B, TAF7L, MOCS1, CHAF1A, RENBP, NGRN, ZNF101, COX7B, COA3, GNG5, TEX30, BACE2, DDIT4, HOXA1, RIMS4, CCDC34, CCL20, SIT1, UBASH3A, FOXRED2, TFRC, SOX21, ARMC7, NDUFB7, ANKRD34B, GLTP, APOBEC3B, ECI1, IGFLR1, TOMM20L, DSG2, TTC24, POMZP3, CRLS1, STAP2, ZIC2, GPR174, CXCL2, CXCL3, ITGA5, LATS2, ERICH6B, DDX49, GPR143, PCDHB12, CHTF8, IL17C, ERG, CXCL8
Column: 13027_2026_788_MOESM3_ESM.xlsx-P_value_for_PH_assump-Table_S3_P_value_for_PH_assumption_test

Paper: PMC13732819
